Paper: PMC3518741
Source: Rummagene, which extracts columns of genes from supplementary tables. Genes are given as human symbols even where the study used another organism, and not in the table's order.

Column: v1.xml-Table_1-Gene
Genes (20): TCF7L2, SERPINE1, PLAU, ADIPOQ, ADIPOR1, HIF1A, NEGR1, FOXO1, FTO, PPARG, LEPR, LEP, MC4R, ADIPOR2, IGF2BP2, IRS2, TMEM18, HHEX, IGF2BP1, PLAUR
